Paper: PMC7448414
Source: Rummagene, which extracts columns of genes from supplementary tables. Genes are given as human symbols even where the study used another organism, and not in the table's order.

Column: or-44-04-1671.nxml--Gene
Caption: of six mRNAs were screened as candidate factors significantly associated with CRC prognosis (P=6.335e-05, **Table IV**)  The coefficient of each geneCOL3A1COL4A3COL4A6COL1A1MMP2COL1A2
Genes (6): COL1A1 COL1A2 COL3A1 COL4A3 COL4A6 MMP2
